Paper: PMC12277264
Source: Rummagene, which extracts columns of genes from supplementary tables. Genes are given as human symbols even where the study used another organism, and not in the table's order.

Column: Datasheet1.pdf-2-Gene
Genes (9): ACTN2, ALPK3, BAG3, FLNC, MYBPC3, MYH7, MYL3, TNNI3, TNNT2
